Gene lists read by software from the paper's tables and supplementary files (Rummagene). Names were converted to human gene symbols, whatever the organism studied; row order is not kept.

Genes (17): FAU, HTR1E, RPS13, RPS15, RPS16, RPS17, RPS18, RPS19, RPS20, RPS21, RPS23, RPS24, RPS25, RPS26, RPS27, RPS28, RPS29
Column: jp3c07128_si_001.pdf-1-Unnamed_0

Paper: PMC10839829
